Gene lists read by software from the paper's tables and supplementary files (Rummagene). Names were converted to human gene symbols, whatever the organism studied; row order is not kept.

Genes (5): TRPA1, TRPC1, TRPC6, TRPV1, TRPV4
Column: v1.xml-Table_2-Channel

Genes (10): RYR2, TRPA1, TRPC1, TRPC3, TRPC4, TRPC6, TRPM4, TRPV1, TRPV3, TRPV4
Column: v1.xml-Table_4-Ion_channel

Paper: PMC6688910
